Gene lists read by software from the paper's tables and supplementary files (Rummagene). Names were converted to human gene symbols, whatever the organism studied; row order is not kept.

Genes (18): CDC50B, TRAF7, CADM1, CCN2, EPB41L3, KLF4, BCR, SMO, ALPL, CDH1, NDRG2, H1-2, STAT3, TIMP1, NF2, AKT1, TIMP3, AP1B1
Column: oncotarget-06-10671.nxml--Gene
Caption: other chromosomes have also been found to be recurrent altered in these tumors (Table **1**)  Most relevant genes involved in the pathogenesis of meningiomas and coded by those chromosomes more frequently altered in these tumors: chromosomal localization, type of genetic alteration and functionChromosome 22NF2BAM22BCRTIMP3Chromosome 1ALPLChromosome 6HIST1H1CCTGFChromosome 9CDKN2A/p16INKaCDKN2B/p15ARFCDKN2A/p14ARFKLF4Chromosome 14NDRG2MEG3AKT1TMEM30BChromosome 17STAT3RPS6KChromosome 18DAL-1bcl-2Other chromosomesSMOTSLC1TRAF7CDH1TIMP1

Paper: PMC4484411
